Paper: PMC6281604
Gene lists read by software from the paper's tables and supplementary files (Rummagene). Names were converted to human gene symbols, whatever the organism studied; row order is not kept.

Column: 41467_2018_7654_MOESM2_ESM.xls-Sheet1-Unnamed_1
Caption: Set (Qiagen, Hilden, Germany). RNA quality and purity were assessed on the Agilent Bioanalyzer 2**1**  Supplementary Data 1
Genes (461): BCAT1 LGALS8 TWSG1 PANX1 MCTP2 BATF JAK3 GPR132 CYP3A5 PTPN2 PDGFRL SLPI GADD45B VAV2 G3BP2 POLA1 AIM2 SSTR2 CCDC50 PTGES OPTN MYL12A IL7 RAP1A ZNHIT6 NACC2 FLT1 TAB3 UBE2S DCUN1D1 ARL5B PELI1 CD59 GNA13 NKX3-1 IL23A TNIP1 SOX5 NRP2 ENTPD7 SOCS2 KIF3B DPH3 SAMSN1 TNFRSF21 TSLP CLIC4 IL15RA PAFAH1B2 HYCC1 C1orf21 IL6 NRAS CYRIA MSANTD3 ISG20 LILRA3 CERS6 COA1 RETREG1 APCDD1 ITGA9 ADA CLGN GPR137B ASPH DDX3X MAP4K5 KLF5 PRKAA1 MIER1 SLC7A5 GPD2 IL12B SERPINB4 MCL1 RAB8B BEX2 PDE4D CSRP2 ENPP2 CCSER2 SIK3 KDM7A PARP15 TDRD9 TLE1 MARCKS CCR7 LAIR2 NEURL3 STK17A CLEC2D B4GALT1 SLAMF7 GPATCH4 SGPL1 LPAR3 CDC42EP2 C1QTNF1 RBM17 NOL4L SLC25A37 MAP3K20 LDLRAD3 SLC41A2 DUSP5 FAS PSMD5 SH2D3A PLK2 ELMO2 DNAJB4 CFLAR DNAAF1 TMEM185B ATP13A3 PTX3 IL36RN WDR1 STAT4 LAMB3 ACAT2 BATF3 TMEM170A STEAP1 SPSB1 IFITM1 TRAF3IP2 MTF1 WSB1 DCUN1D3 YRDC GPR84 CD40 GRAMD2B PRKCH DOCK4 PARP14 ATP1B1 CEMIP RRP15 MAP3K13 NLRP3 TMEM44 CENPU PTGS2 PDE4B AKAP12 ZC3HAV1 ANKRD22 ETS1 MUCL1 EDN1 LHFPL6 MPZL1 MYH10 EZH2 SKIL KBTBD11 CPEB2 CRACD TLR4 NECTIN2 TMEM255A STEAP3 TNFRSF10B CEMIP2 RC3H1 TXN PLAC8 DLL1 STK26 MFHAS1 CD80 YKT6 ELK1 ETS2 CCL19 LAIR1 RNF19B MXD1 LBH SAR1A ABTB2 EPS8 RHOH SWAP70 STEAP1B CUL1 NIBAN1 INTS2 FAM171B FAM168B SLC41A1 TRIP10 BMP6 LRP12 SLC39A8 NDST2 JAZF1 CSF3 HIPK3 GRB10 CHI3L2 GCH1 FNIP2 CPM SNAI1 RCSD1 FAM20A SDE2 BAALC GLS CCDC71L GPRC5A PDCD1LG2 SLFN5 TBC1D9 SS18 AMIGO2 KPNA4 EHF SUCNR1 HELZ2 ERO1B CCL5 IL2RA HEY1 RUBCNL PAG1 PLAGL2 XIAP FOSL2 IDO1 LSS SMIM3 KIF21B TWF1 ELL2 TNFAIP6 PTP4A1 MFSD2A CCDC93 GMFB LILRA5 LIMK2 HSD11B1 BRMS1L AZIN1 NOCT FCAMR CCM2L PPP3CC STX11 BHLHE22 TSC22D2 CCL4 RILPL2 XRN1 SNN RAPGEF2 FNDC3B IDO2 RHOU RAB12 NR2C2 NEFM MAP4K4 ATF7IP CYB5R2 SURF4 AKT3 PLD1 LARP6 POLR1F SLC22A1 CPD ZDHHC9 SLCO4A1 ZFX WTAP SLC7A11 RORA PRF1 TNIP3 ARPC5L ITGA1 FSD1L GRAMD1A HERC6 UBA6 NABP1 ADIRF FJX1 MCOLN2 HUWE1 SERBP1 TLCD2 STOM HDX CFB CNRIP1 TFRC MSC IL1RN NR4A3 ELL STRIP2 KANK1 SLC16A7 HS3ST3B1 TRAF1 TGFA SNX25 CD164 MAP3K8 IL19 PPP1R17 ATL3 RIPOR2 KDM5B CYP27B1 SLAMF1 SGPP2 GP5 IRAK2 C11orf96 YTHDF3 GALNT2 NT5C3A SERPINB8 GJB2 FRMD6 LMNB2 FBXO39 SCN1B ACOD1 SYN1 DENND2D SLC30A1 CD44 DYRK3 TNFAIP3 PLGRKT AFF4 UBR1 LONRF3 GSTO2 PDGFA DSP MAPKAPK2 KCNJ2 SENP5 PALS1 GCKR TEX30 UGCG CASP5 IL36G SERPINB7 IL7R IFI27 CD274 PERP MOV10 PSMC3IP PRC1 NXT2 GOLT1B BCL2L11 PPA1 NAMPT SNX9 SOCS1 PKIG CD48 NIPA1 GLIS3 MFAP3 GK5 CDYL2 SLC39A14 IL4R RASGRP1 TM9SF4 TIFA TRIM36 GZMB ITGB8 DUSP16 ABHD17C ADRB2 TLE3 DPP4 APOL6 NIPSNAP3B TSPAN13 NBN RIT1 ELOVL7 SLC1A2 ABL2 GADD45A SERPINB9 MICALL1 TM4SF1 IL10 OSMR ADAM19 PGAP1 OGFRL1 FERMT2 EXT1 ETV3 EBI3 ARNT2 STAM2 AIFM2 CCL18 TIPIN B3GNT2 HES1 RNF38 PABIR3 TNF DNAJC3 TAF13 RDX ZBTB10 CXCL13 CHM PLEKHM3 PMAIP1 BMAL2 EHD1 B3GNT7 PTBP3 G0S2 THAP10 EBF1 ERGIC1 RNF144B ADARB1 CALD1 API5 NAB1 SERPINB3 LMNB1 SMARCA1 SPATA13 CD38 PTGR1 BCL11A ADGRE1 GBA3 MAOA SHCBP1 USP18 ADTRP DHX58
